Paper: PMC8223066
Source: Rummagene, which extracts columns of genes from supplementary tables. Genes are given as human symbols even where the study used another organism, and not in the table's order.

Column: fphar-12-679557.nxml--Gene
Caption: Fast Real-Time PCR System (Thermo, Singapore). Primer sequences for RT-PCR analysis are listed in **Table 2**  Primer sequences used for RT-PCR analysisα-SMACOL IFNMMP2TIMP2Beclin-1Atg5LC3BGAPDH
Genes (5): FN1, GAPDH, MAP1LC3B, MMP2, TIMP2
